Gene lists read by software from the paper's tables and supplementary files (Rummagene). Names were converted to human gene symbols, whatever the organism studied; row order is not kept.

Genes (34): BCL2, BIRC5, BRCA1, CCND2, CCNE1, CDKN1C, CDKN2A, CST6, CTSD, EGF, GLI1, GRB7, IGF1, IGFBP3, IL6, KRT5, MKI67, MMP2, MYC, NME1, NOTCH1, NR3C1, PGR, RARB, RASSF1, SERPINE1, SLC39A6, SLIT2, SNAI2, TFF3, THBS1, TP73, TWIST1, XBP1
Column: v1.xml-Table_1-Symbol_a

Paper: PMC6436804
